Paper: PMC9491571
Gene lists read by software from the paper's tables and supplementary files (Rummagene). Names were converted to human gene symbols, whatever the organism studied; row order is not kept.

Column: pone.0274555.s005.xlsx-Sheet1-gene
Caption: GPR88, and ASTN1 showed good correlation (R > 0.5) with RSPO3 in RNA expression (**S1 Table**)  2,505 genes correlated with RSPO3 (R >0.2).(XLSX)  Click here for additional data file
Genes (2350): AANAT, AAR2, AARD, AASDHPPT, ABCA10, ABCA8, ABCB11, ABCC11, ABCC3, ABCF2, ABCG2, ABHD12B, ABHD17A, ABHD17C, ABHD3, ABLIM3, ABRA, ABT1, ABTB2, ACCSL, ACER3, ACKR1, ACMSD, ACOT6, ACP2, ACP6, ACSBG1, ACSF2, ACSL1, ACSL3, ACSL5, ACSL6, ACSS2, ACTA2, ACTBL2, ACTC1, ACTG2, ACTL8, ACTMAP, ACTR3, ACTR8, ACTRT3, ACVR2A, ACVR2B, ADAM15, ADAM30, ADAM33, ADAMTS9, ADAT3, ADCY10, ADCY3, ADCYAP1, ADGB, ADGRA1, ADGRB3, ADGRF1, ADGRL4, ADH1B, ADH5, ADHFE1, ADIPOQ, ADRA2A, ADRB3, ADSL, ADTRP, AGBL5, AGFG2, AGR2, AGR3, AGRP, AGT, AGXT2, AHCY, AHCYL2, AHNAK, AHNAK2, AHR, AIRIM, AK1, AKAP13, AKAP19, AKAP8L, AKIRIN2, AKR1B10, AKR1B15, AKR1C1, AKR1C3, AKR7A3, ALAS1, ALDH3A1, ALDH3B1, ALDH7A1, ALDOA, ALK, ALKBH2, ALKBH6, ALKBH8, ALOX5, ALOX5AP, ALPI, AMACR, AMPD1, AMZ2, ANAPC5, ANAPC7, ANG, ANGPTL1, ANGPTL7, ANK2, ANKH, ANKRD16, ANKRD27, ANKRD30A, ANKRD40CL, ANKRD42, ANKRD53, ANO1, ANTXR2, ANXA10, ANXA11, ANXA2, ANXA2R, ANXA5, AOAH, AOC3, AP1S3, AP4E1, APBA3, APC, APLF, APLP2, APOBEC1, APOO, AQP2, AQP5, AQP8, ARCN1, AREG, AREL1, ARF6, ARFGAP3, ARHGAP1, ARHGAP21, ARHGAP36, ARHGAP39, ARHGAP45, ARHGEF15, ARHGEF3, ARID3A, ARID5A, ARK2N, ARL4A, ARPC1B, ARPC2, ARPP21, ARSA, ARSF, ASAP2, ASB2, ASB5, ASCL2, ASL, ASPG, ASS1, ASTE1, ASTN1, ASXL1, ATCAY, ATG16L1, ATG4A, ATOSB, ATP13A4, ATP1A2, ATP1B1, ATP2B1, ATP2B3, ATP2B4, ATP5MK, ATP6V1D, ATP7A, ATP8B3, ATXN2, ATXN7L2, AXIN2, AZGP1, AZU1, B2M, B3GALT1, B3GALT5, B3GNT2, B3GNT7, B4GALNT2, BAALC, BACE2, BAG3, BARX2, BBS10, BBS2, BBS5, BCAR3, BCAS1, BCAS3, BCHE, BCL11A, BCL2L11, BCL2L12, BCL2L14, BCL2L15, BCL2L2, BCL7A, BCL9L, BDKRB1, BDKRB2, BEND2, BEX1, BHLHE41, BHMT2, BLID, BLOC1S2, BMP3, BMP8A, BNC1, BOD1, BPNT1, BTBD17, BTBD2, BTBD8, BTC, BTN2A2, BTNL2, BTNL3, BTNL8, BYSL, BZW1, C11orf68, C11orf86, C14orf180, C19orf12, C19orf18, C1GALT1, C1QTNF7, C1RL, C1orf21, C1orf210, C1orf87, C2, C2CD2L, C2orf72, C3, C4orf33, C6orf141, C8B, CA1, CA13, CA2, CA9, CAB39, CABS1, CACNB3, CACTIN, CAD, CADM3, CALB1, CALB2, CALM2, CALML4, CAMK2A, CAMK2B, CAMK2D, CAMK2G, CAMK2N1, CANT1, CAPN2, CAPN5, CAPZA3, CAPZB, CARD18, CARD6, CARM1, CARNMT1, CARTPT, CASP12, CASP7, CASQ1, CASQ2, CATSPERB, CAV1, CAV2, CAVIN2, CAVIN3, CBARP, CBFA2T2, CBX1, CBX4, CBX8, CCBE1, CCDC144A, CCDC170, CCDC178, CCDC62, CCDC68, CCDC71, CCDC85B, CCDC86, CCDC88A, CCDC9B, CCL1, CCL13, CCL15, CCL2, CCL23, CCL28, CCL7, CCM2L, CCNK, CCNYL1, CCT2, CCT4, CCT5, CCT7, CD109, CD1C, CD1D, CD1E, CD207, CD302, CD34, CD36, CD3D, CD58, CD59, CD82, CD93, CDA, CDC34, CDC42BPB, CDC50A, CDC50B, CDH17, CDH5, CDHR3, CDHR5, CDK4, CDK5R1, CDK5R2, CDK5RAP1, CDKN1B, CDKN2B, CDKN2C, CDKN3, CDR2L, CDS1, CDX2, CEND1, CEP112, CEP170B, CEP290, CEP57, CEP68, CEP95, CES2, CFAP157, CFAP184, CFAP20, CFAP263, CFAP299, CFAP54, CFAP92, CFAP96, CFAP97, CFL2, CFTR, CGB8, CGN, CHCHD6, CHD7, CHEK2, CHERP, CHGA, CHIC1, CHP2, CHRDL1, CHRDL2, CHRM2, CHRNA3, CHST6, CHSY1, CHUK, CHURC1, CIB1, CIBAR1, CIDEA, CIDEC, CIMIP1, CITED1, CKMT1A, CKMT1B, CLASP2, CLCA4, CLCC1, CLDN23, CLDN8, CLEC10A, CLEC14A, CLEC4F, CLEC5A, CLIP4, CLMN, CMBL, CMSS1, CMTM8, CNGA3, CNN1, CNN3, CNNM4, CNTNAP2, CNTNAP4, COG1, COL13A1, COL15A1, COL17A1, COL27A1, COL28A1, COL6A5, COLEC12, COMP, COQ10B, CORO2A, CORO6, COX16, COX6A2, COX6B2, COXFA4L3, CPA3, CPD, CPEB1, CPEB2, CPM, CRABP2, CRACD, CRB2, CREB3L1, CREB3L2, CREG2, CRISP3, CRKL, CRTAP, CRYAB, CRYBG2, CRYBG3, CSDC2, CSE1L, CSN2, CSNK1G2, CSNK2A2, CSRP1, CSTF1, CTAGE4, CTAGE9, CTDSP1, CTNNA3, CTNNBIP1, CTNND2, CTSD, CTSE, CTSG, CTTN, CTXN1, CUL7, CUX2, CWH43, CXCR4, CXCR6, CXXC5, CYFIP2, CYP19A1, CYP21A2, CYP2C18, CYP3A5, CYP4F12, CYP4F3, CYSTM1, CYTL1, CYYR1, DACT3, DALRD3, DAO, DAPK3, DAXX, DCAF15, DCBLD2, DCSTAMP, DCUN1D5, DDB1, DDTL, DDX10, DDX20, DDX28, DDX41, DDX47, DDX49, DDX55, DDX60L, DEFB126, DENND2B, DENR, DES, DFFB, DGAT2, DGKA, DHDDS, DHRS11, DHRS12, DHRS9, DHX33, DHX34, DHX36, DHX37, DHX40, DIMT1, DIPK1C, DIRAS1, DISP2, DLEU7, DLX4, DLX6, DMBX1, DMRTA1, DMXL2, DNAH14, DNAH6, DNAH7, DNAI3, DNAJB4, DNAJB5, DNAJB8, DNAJC1, DNAJC18, DNM2, DNTTIP2, DOC2B, DOCK11, DOLPP1, DPEP1, DPF2, DPF3, DPH1, DPH2, DPP4, DQX1, DRAXIN, DRC1, DTNB, DTNBP1, DUOX1, DUS3L, DUSP18, DUSP5, DVL3, DYDC1, DYDC2, DYNLL2, DYNLT3, DZIP3, E2F5, EBF4, ECE1, ECRG4, EDEM3, EDN3, EEFSEC, EFCAB7, EFNA4, EFTUD2, EGLN1, EGLN3, EHD2, EHMT2, EIF2AK3, EIF2B1, EIF2S2, EIF3G, EIF4EBP3, ELANE, ELAVL1, ELAVL4, ELFN2, ELMO1, ELMO2, ELMOD1, ELOA2, ELOVL1, ELOVL5, ELOVL6, EMCN, EML2, EML3, EMX1, ENG, ENO2, ENOSF1, ENPP2, ENPP5, ENPP6, ENTPD7, ENTREP1, EPB41L3, EPB41L4A, EPDR1, EPHA5, EPHB2, EPHB6, EPS8L1, EPX, ERAP2, ERCC2, EREG, ERF, ERGIC3, ERMN, ERMP1, ERO1A, ESCO1, ESPN, ESS2, ESX1, ETFDH, ETS2, ETV1, ETV6, EVA1A, EVI5L, EXOC6, EXOC7, EXOSC4, EXOSC5, EXTL1, F2RL2, F2RL3, F5, FA2H, FABP1, FABP4, FAIM2, FAM107A, FAM107B, FAM110C, FAM114A1, FAM124B, FAM135B, FAM177A1, FAM177B, FAM216B, FAM217A, FAM217B, FAM25A, FAM3C, FAM53A, FAM53C, FANCF, FARSB, FAS, FASTKD4, FAU, FBLIM1, FBLN5, FBP1, FBP2, FBRSL1, FBXL20, FBXL22, FBXL4, FBXO41, FBXO46, FBXW8, FCER1A, FDXACB1, FEZ2, FEZF1, FGD3, FGF2, FGF5, FGF8, FGFR2, FGFR3, FGFR4, FGFRL1, FHIP1B, FHIT, FHL1, FIBP, FKBP1B, FLNB, FLNC, FMO5, FNDC9, FOXA1, FOXD1, FOXK2, FOXL1, FRG2, FRMD4B, FRMPD2, FRY, FUT2, FUT7, FZD1, FZD5, G3BP1, GAB2, GABRA5, GABRG1, GAL3ST4, GALK1, GALK2, GALM, GALNT1, GALNT15, GALNT3, GALNT5, GANC, GAP43, GAPDH, GAPT, GARIN1B, GART, GAS1, GAS2L2, GAST, GATC, GBA2, GBA3, GBE1, GBF1, GBP3, GBX1, GCG, GCKR, GCM2, GCNT3, GDA, GDAP2, GDF3, GDPD2, GDPD3, GEMIN5, GFI1B, GFRA2, GGH, GGN, GID4, GJA9, GJB2, GJB4, GLB1, GLIS3, GLP2R, GLRX2, GLTP, GMPPA, GMPS, GNA15, GNAO1, GNAQ, GNB5, GNG11, GNG2, GNG3, GNG4, GNL1, GNPDA1, GNRH2, GNRHR, GOLGA2, GOLGA8B, GOLIM4, GOLM1, GORASP2, GOT1, GP2, GPANK1, GPD2, GPER1, GPIHBP1, GPM6A, GPN3, GPR143, GPR146, GPR160, GPR162, GPR21, GPR25, GPR32, GPR39, GPR78, GPR87, GPR88, GPSM2, GPT, GPX4, GRAMD1A, GRAMD1B, GREM2, GRHL1, GRIA3, GRIK5, GRIN2A, GRK1, GRK2, GRK5, GRK6, GRM3, GRTP1, GSE1, GSPT2, GSTA1, GSTA2, GSTA3, GTF2A1L, GTF2E1, GTF2H4, GTPBP3, GUCA2B, GYG2, GYPE, GZMB, H2BC18, H2BC21, H2BC26, HACD1, HACE1, HACL1, HACL2, HAND1, HAND2, HAPLN1, HAS1, HAUS5, HDAC2, HDAC3, HDC, HDLBP, HEATR5A, HECTD3, HELT, HERC3, HGD, HGS, HHLA2, HIF1A, HILPDA, HINFP, HIVEP3, HMGN4, HMGXB3, HMX2, HMX3, HNF1A, HNRNPA0, HOGA1, HPGD, HPGDS, HPSE, HPSE2, HROB, HS3ST1, HS6ST3, HSD11B1L, HSD17B11, HSD17B2, HSD17B6, HSD17B8, HSD3B2, HSF2, HSFY2, HSPA12B, HSPA4, HSPA6, HSPB6, HSPB7, HSPB8, HSPG2, HTN1, HTR1D, HTR2B, HTR3A, HUNK, HYCC2, IARS1, IBSP, IBTK, ID1, IDH3A, IFI6, IFIT1, IFIT1B, IFITM5, IFNA1, IFNA13, IFNE, IFNLR1, IFRD2, IGF1, IGFBP3, IGFL2, IGHMBP2, IGIP, IGSF3, IGSF9, IKZF2, IL12A, IL19, IL1RAP, IL1RN, IL20RA, IL31RA, IMPDH1, INAVA, INHA, INO80B, INO80C, INPP1, INPP5A, INTS5, INTS6, INTS6L, INVS, IQCB1, IQGAP2, IQSEC1, IQUB, IRAK1BP1, IRF2BP1, IRF2BP2, IRF7, IRGM, ITGA3, ITGA5, ITGA7, ITM2C, JAG2, JAK2, JAM2, JAZF1, JMJD4, JPH2, JPH4, JUN, KALRN, KANSL1L, KAT2A, KATNAL2, KATNB1, KBTBD11, KCNB1, KCNC2, KCNG3, KCNJ1, KCNJ2, KCNK1, KCNK10, KCNK15, KCNK3, KCNK6, KCNMB1, KCNS2, KCNS3, KCNT2, KCTD1, KCTD20, KCTD21, KCTD9, KDELR2, KDELR3, KDM1A, KDM2B, KIAA0040, KIAA1191, KIAA1549L, KIAA1958, KICS2, KIFC3, KITLG, KLF10, KLF13, KLF17, KLF2, KLF8, KLF9, KLHDC7A, KLHDC8A, KLHL11, KLHL15, KLHL28, KLHL30, KLHL33, KLHL4, KLK10, KLK2, KLK6, KLK9, KNTC1, KPNA5, KPNA7, KRT19, KRT20, KRT33B, KRT79, KRTAP12-2, KRTAP5-6, KTI12, KYNU, L3MBTL4, LAGE3, LAIR2, LARP6, LARS1, LAT2, LCE1D, LCE1E, LCE2A, LCN6, LDB2, LDB3, LDLRAD2, LDLRAD3, LEMD1, LEMD3, LEO1, LEP, LETM2, LGALS4, LGI1, LGR4, LHFPL2, LHFPL6, LIF, LIMA1, LIMCH1, LIMS3, LINGO4, LINS1, LIPH, LIPK, LIX1L, LMO2, LMO3, LMOD1, LMOD2, LOC728743, LONRF1, LONRF2, LOXL1, LOXL4, LPCAT4, LPIN2, LRCH2, LRCH4, LRFN3, LRFN4, LRFN5, LRP10, LRP3, LRRC1, LRRC20, LRRC41, LRRC43, LRRC45, LRRC4C, LRRC61, LRRC66, LRRC8A, LRRFIP1, LTO1, LTV1, LY6D, LY6G6D, LY6H, LYLDT1, LYN, LYNX1, LYRM7, LYST, LYZ, M1AP, MACROH2A1, MADCAM1, MAGEE2, MAGEF1, MAGI3, MAJIN, MALL, MAMDC2, MAOB, MAP1B, MAP1LC3A, MAP3K19, MAP3K6, MAP4K2, MAP4K4, MAP6D1, MAPK10, MAPK11, MAPK3, MAPK6, MAPK9, MAPKAPK3, MAPKAPK5, MAPRE2, MARCKS, MARK3, MARVELD3, MAS1L, MAST2, MBLAC2, MBTD1, MC2R, MCEE, MCEMP1, MCRIP1, MCU, MDM2, ME3, MEAK7, MED17, MED25, MED30, MEDAG, MEGF6, MEIS1, MEIS2, MEN1, MEOX1, MEP1B, METAP1, METTL14, METTL23, METTL6, MEX3A, MEX3D, MFAP4, MFSD1, MFSD6, MGAM, MGAT4A, MGST2, MGST3, MIA2, MIB1, MICALL2, MICU1, MICU3, MID2, MIER3, MINDY1, MINPP1, MKRN2, MKS1, MLLT10, MLLT3, MLLT6, MLPH, MMP15, MMP27, MMP28, MMP8, MMRN1, MMRN2, MNS1, MOB3B, MOCS3, MOGAT2, MOGS, MORN5, MPC1, MPL, MPLKIP, MPZL1, MPZL2, MRAP, MRC1, MRE11, MRGPRF, MRI1, MROH8, MRPL16, MRPL21, MRPL40, MRPS22, MRPS23, MRPS30, MS4A12, MS4A2, MS4A6E, MSRB3, MT1B, MT1X, MTARC2, MTHFD1L, MTMR10, MTNAP1, MTUS1, MUC1, MUC5B, MUC6, MUCL3, MX2, MYC, MYCT1, MYH11, MYH13, MYH15, MYH3, MYL12A, MYL2, MYL6B, MYL9, MYLIP, MYLK, MYMK, MYO18A, MYO1A, MYO6, MYO7B, MYOC, MYOCD, MYOF, MYOM1, MYORG, MYRF, MYRIP, MYT1L, NAA25, NAALADL2, NAB1, NAF1, NAP1L2, NAP1L3, NAPEPLD, NAT1, NAT9, NBEAL1, NBPF14, NBPF9, NDC80, NDNF, NDUFB3, NDUFS1, NEBL, NECAB1, NECTIN1, NECTIN2, NEFM, NEGR1, NELFA, NELFCD, NEU1, NEU3, NEXMIF, NEXN, NFE2L3, NFKBIL1, NFRKB, NFS1, NFU1, NFXL1, NGEF, NHERF1, NHERF4, NHP2, NHS, NHSL1, NHSL3, NIBAN1, NIBAN2, NIT2, NKAIN4, NKAPD1, NKD1, NKX2-3, NKX6-1, NLE1, NLGN1, NLN, NMT1, NMUR2, NOA1, NOB1, NOD1, NOD2, NOL11, NOL7, NOSTRIN, NOX5, NPAS4, NPR3, NPRL2, NPSR1, NPTN, NPTX1, NPY, NPY2R, NQO1, NR3C2, NR4A2, NR5A2, NRN1, NRSN1, NRXN1, NSG2, NT5C2, NT5C3A, NT5C3B, NTF3, NTMT2, NTN1, NTSR1, NUDT10, NUDT15, NUDT16L1, NUDT19, NUDT4, NUMB, NUP107, NUP42, NUP85, NUP88, NUTF2, NWD2, NXF3, NXN, OAS2, OAZ1, OAZ3, ODAD3, ODAD4, ODAM, ODC1, OGFR, OLR1, ONECUT2, OR11H4, OR14A16, OR1A2, OR1J4, OR1L8, OR2S2, OR4A47, OR51E1, OR51E2, OR56A4, OR5H6, OR5K2, OR6B3, OR6C68, OR6C75, OR8D1, ORAI1, OSBPL5, OSR1, OTOP2, OTOP3, OTOR, OTX2, OVGP1, OXA1L, P2RX1, P2RY14, P3H1, P3H2, PAAF1, PABPC1, PABPC1L, PABPC3, PABPC4L, PAEP, PAFAH1B2, PAG1, PAIP1, PALD1, PALM2AKAP2, PALMD, PALS1, PAPOLB, PAPSS2, PARP1, PARS2, PATZ1, PAX4, PAXBP1, PBX3, PCDH10, PCDHA4, PCDHA7, PCIF1, PCMTD2, PCSK2, PCSK5, PCSK7, PDCD2L, PDCD4, PDE2A, PDE4D, PDE4DIP, PDLIM2, PDLIM3, PDLIM7, PDRG1, PDS5A, PDZD4, PDZRN4, PEAK1, PECAM1, PEG3, PEMT, PENK, PERM1, PEX10, PEX39, PGA4, PGAM1, PGAM5, PGAP1, PGAP2, PGBD2, PGC, PGCKA1, PGM5, PGR, PHF13, PHF20, PHKG1, PHLDA3, PHLPP2, PHOX2A, PHOX2B, PI3, PIANP, PIAS1, PIAS4, PICALM, PIEZO1, PIGA, PIGR, PIK3AP1, PIK3C2G, PIK3R2, PIK3R3, PIK3R6, PIM1, PINK1, PIP5K1B, PITPNC1, PITPNM3, PITX2, PIWIL3, PKD2L1, PKIB, PKM, PKNOX2, PKP4, PLA2G2A, PLA2G2F, PLA2G5, PLAAT2, PLAAT5, PLAC8, PLAGL1, PLAGL2, PLCB1, PLCD3, PLCE1, PLCH2, PLEKHA4, PLEKHA6, PLEKHG4, PLEKHG4B, PLEKHH1, PLEKHH2, PLG, PLIN1, PLIN4, PLK2, PLLP, PLN, PLPP1, PLVAP, PLXNA1, PLXNB3, PM20D1, PMCH, PMEPA1, PNKD, PNPO, POFUT1, POLG2, POLR1C, POLR1F, POLR1G, POLR2C, POLR2G, POLRMT, POMGNT1, PON1, PON2, PON3, POPDC1, POTEE, POU5F1B, POU5F2, PPFIA1, PPM1H, PPP1CB, PPP1R12B, PPP1R13B, PPP1R2, PPP1R2B, PPP1R3D, PPP1R9B, PPP2R5A, PPP4R3A, PPY, PRAG1, PRAM1, PRAMEF18, PRCP, PRDM4, PRDX5, PRELID3A, PRIMA1, PRKAB1, PRKACG, PRKAG2, PRKCA, PRKCQ, PRLH, PRMT1, PRMT3, PRMT7, PRND, PRODH, PROSER2, PROX1, PRPF19, PRPH, PRR19, PRR29, PRR7, PRRG4, PRRT2, PRRT3, PRSS1, PRSS12, PRSS21, PRSS23, PRSS3, PRTN3, PSD, PSEN1, PTBP1, PTCD3, PTEN, PTGFRN, PTGIS, PTGS1, PTHLH, PTK7, PTP4A2, PTP4A3, PTPN12, PTPN18, PTPRH, PTPRJ, PTPRK, PTPRM, PTPRN, PTPRN2, PTPRO, PTPRU, PTRH1, PTTG1IP, PTX3, PTX4, PUS1, PWP1, PXYLP1, PYGM, PYY, QPRT, QRSL1, QTRT1, QTRT2, R3HCC1L, RAB11A, RAB14, RAB15, RAB3B, RAB3GAP1, RAB41, RAB4B, RAB6B, RABIF, RAC1, RACK1, RAD50, RAD9A, RAD9B, RAET1G, RAG2, RALB, RAMP1, RANBP3, RAPGEF6, RAPGEFL1, RAPH1, RARRES1, RASA3, RBBP4, RBFOX1, RBM12, RBM15, RBM28, RBM4, RBM42, RBP4, RBPMS, RBPMS2, RCE1, RCOR1, RD3, RDH5, REEP2, REEP3, REG4, RELA, RELL1, REPIN1, RERGL, RETN, RETSAT, REV1, REX1BD, REXO1, REXO2, RFPL3, RFXANK, RGS2, RGS7, RHBDL2, RHOJ, RHOV, RHOXF2B, RIC3, RIMKLA, RIMS1, RIMS4, RIOK3, RIPK1, RLN1, RMDN2, RMND1, RMP64, RNASE13, RNASE3, RNASE4, RNASE7, RNASEH2A, RNASEL, RNF114, RNF125, RNF133, RNF148, RNF149, RNF208, RNF214, RNF43, RNF44, ROBO1, ROBO4, ROCK1, RP1L1, RP9, RPE65, RPH3AL, RPIA, RPL10L, RPS15, RPS6KB1, RPUSD2, RPUSD4, RRBP1, RRP1, RRP1B, RRP7A, RRP9, RS1, RSPH1, RSPH3, RSPO1, RSPO2, RSPO3, RTKN, RTKN2, RTL10, RTP5, RUBCNL, RUVBL1, RWDD2A, RWDD3, RXYLT1, RYK, RYR3, S100A10, S100A11, S100A13, S100A14, S100A16, S100A2, S100A4, S100A5, S1PR1, SAAL1, SACK1A, SACK1E, SAFB, SAMD1, SAR1A, SCAI, SCAMP2, SCAND1, SCARA3, SCARA5, SCFD2, SCG2, SCG3, SCGN, SCIN, SCML2, SCN4B, SCN7A, SCNN1B, SCRG1, SCRT1, SDCBP, SDCBP2, SDK2, SEC22B, SEC23A, SEC24C, SEC31A, SEC61G, SEL1L2, SELENOH, SELENOS, SELP, SEMA3E, SEMA4B, SEMA4G, SEMA6B, SENP3, SEPTIN4, SERF1A, SERPINB6, SERPINB8, SETD6, SEZ6L, SF1, SFRP1, SFXN3, SGCA, SGCE, SGCG, SGMS2, SGSM1, SH2D5, SH3KBP1, SHC1, SHE, SHH, SHISAL1, SHISAL2A, SHOC2, SHOX, SHQ1, SHROOM2, SHROOM4, SIAE, SIDT2, SIGLEC1, SIGLEC11, SIGLEC15, SIGLEC6, SIMC1, SIRT4, SKIL, SLAMF9, SLC10A2, SLC10A4, SLC10A5, SLC11A1, SLC12A2, SLC13A1, SLC14A1, SLC15A1, SLC16A1, SLC16A14, SLC17A4, SLC17A5, SLC17A8, SLC18A3, SLC18B1, SLC19A1, SLC19A3, SLC1A1, SLC1A4, SLC20A1, SLC22A11, SLC25A20, SLC25A23, SLC25A34, SLC25A36, SLC26A1, SLC26A3, SLC28A2, SLC28A3, SLC2A13, SLC30A8, SLC35A3, SLC35C1, SLC37A1, SLC38A6, SLC39A12, SLC39A13, SLC39A3, SLC39A5, SLC39A7, SLC39A9, SLC3A1, SLC3A2, SLC41A2, SLC44A4, SLC46A3, SLC4A3, SLC4A4, SLC4A8, SLC5A3, SLC5A6, SLC5A7, SLC67A1, SLC6A12, SLC6A14, SLC6A16, SLC6A19, SLC6A6, SLC6A8, SLC7A11, SLC7A14, SLC7A2, SLC7A5, SLC7A7, SLC9A1, SLCO2A1, SLCO2B1, SLCO4C1, SLCO6A1, SLITRK3, SLITRK4, SLK, SLMAP, SLPI, SMAD5, SMARCAD1, SMARCC1, SMARCD2, SMCHD1, SMG8, SMPD3, SMTNL2, SMURF2, SMYD5, SNAP25, SNAP47, SNCB, SNRK, SNRPD1, SNTB1, SNX2, SNX24, SNX29, SNX8, SOCS7, SOD1, SORCS1, SORD, SOX1, SOX13, SOX21, SOX8, SP1, SP6, SP7, SPACA4, SPAG1, SPARCL1, SPATA2L, SPATA31C1, SPATA31E1, SPATA6L, SPATC1L, SPATS1, SPATS2L, SPEG, SPHKAP, SPINDOC, SPINK1, SPINK6, SPMIP5, SPOCD1, SPON1, SPP1, SPPL2A, SPPL2C, SPRED1, SPRR1A, SPRR1B, SPRR3, SPRR4, SPTBN5, SPTSSA, SRFBP1, SRGAP3, SRL, SRP54, SRP72, SRPX2, SRRD, SS18, SSBP2, SSBP4, SSRP1, SSTR2, SSX2IP, ST13, ST8SIA3, STAC, STAC2, STAM2, STARD3, STBD1, STC2, STH, STIM2, STIP1, STK11, STK11IP, STK38, STK38L, STMN2, STMN4, STN1, STOM, STPG2, STRAP, STRIP1, STRIP2, STT3B, STYK1, SULF2, SULT1A2, SULT1C2, SUPT3H, SUPV3L1, SUSD3, SUV39H2, SV2B, SVIL, SWAP70, SYDE2, SYMPK, SYNC, SYNE4, SYNJ1, SYNJ2BP, SYNM, SYNPO, SYNPO2, SYPL2, SYT10, SYT13, SYT2, SYT4, SYT7, SYT8, SYT9, SYTL2, SYTL3, TAAR6, TAAR8, TADA2A, TADA3, TAF6L, TAF8, TAGLN, TAGLN3, TANC1, TANK, TAPT1, TARBP1, TARS1, TAS2R41, TAS2R60, TATDN2, TBC1D12, TBC1D16, TBC1D21, TBC1D32, TBC1D5, TBC1D8, TBC1D8B, TBCB, TBCCD1, TBXAS1, TC2N, TCAF1, TCEAL2, TCEAL6, TCEAL7, TCF20, TCF3, TCF7, TCF7L2, TCP1, TCP11L1, TDRD10, TDRKH, TEKT1, TEKT2, TENT5A, TEP1, TFAP4, TFB1M, TFDP2, TFF1, TFF2, TFPI, TGFA, TGIF2, THADA, THAP11, THAP12, THBS4, THOP1, THRA, THSD7A, THYN1, TIGD5, TIMD4, TIMM13, TIMP1, TJP3, TKFC, TLK1, TLL1, TLR6, TM4SF19, TM9SF3, TMBIM1, TMCC3, TMED10, TMEM102, TMEM106A, TMEM109, TMEM123, TMEM127, TMEM131, TMEM132A, TMEM132B, TMEM132D, TMEM160, TMEM161A, TMEM164, TMEM181, TMEM190, TMEM200B, TMEM214, TMEM216, TMEM223, TMEM231, TMEM253, TMEM255A, TMEM41A, TMEM43, TMEM45A, TMEM45B, TMEM59L, TMEM67, TMEM72, TMEM81, TMEM82, TMEM87B, TMEM92, TMIGD1, TMOD1, TMOD3, TMOD4, TMPRSS11D, TMPRSS3, TMPRSS4, TNFRSF21, TNFRSF6B, TNFRSF9, TNFSF13, TNFSF9, TNNI2, TNNT1, TNS1, TNS2, TOMM20L, TOMM34, TOP1MT, TOPAZ1, TP53, TP53I11, TP53I3, TP53INP2, TP53RK, TPCN2, TPD52L1, TPGS1, TPH2, TPK1, TPPP, TPPP3, TPRA1, TPRG1, TPSAB1, TPSB2, TRAK1, TRAK2, TRAPPC14, TRAPPC6B, TRARG1, TRIM61, TRIM65, TRIM67, TRIM69, TRIO, TRIP6, TRIT1, TRMT112, TRNP1, TRPC4AP, TRPC7, TRPM2, TRPV6, TSEN34, TSEN54, TSPAN1, TSPAN15, TSPAN3, TSPAN6, TSPAN7, TTC12, TTC13, TTC27, TTC29, TTC7A, TTC9, TTC9B, TTI1, TTLL6, TTPAL, TTYH3, TUT1, TUT4, TWF1, TXNDC11, TXNDC17, TXNRD3, TYSND1, U2AF2, UAP1, UBA2, UBE2F, UBE2NL, UBE2O, UBR1, UBR3, UBXN1, UCKL1, UFSP1, UGDH, UGP2, UGT1A1, UGT1A10, UGT1A6, UGT1A8, UGT1A9, UGT2B15, UIMC1, ULBP2, UMPS, UNC13A, UNC5A, UNC5D, UNG, UNK, UQCC1, UQCC6, URB1, URI1, USHBP1, USP2, USP28, USP36, USP39, USP42, USP49, USP6, USP6NL, UTP15, UTP20, VAT1L, VAV3, VCF1, VCL, VEGFB, VILL, VIP, VMAC, VPS13D, VPS26B, VPS33A, VPS9D1, VSIG2, VSIR, VSTM2A, VWA2, VWA3B, VWF, WDPCP, WDR18, WDR20, WDR44, WDR70, WDR74, WDR77, WFDC1, WFDC12, WFIKKN1, WNT1, WNT2, WNT7B, WSCD2, XIRP2, XK, XPC, XPNPEP3, XPOT, XPR1, XRCC6, XTBD1, XYLT1, YDJC, YEATS2, YES1, ZBBX, ZBED3, ZBTB39, ZBTB44, ZBTB7B, ZBTB9, ZC2HC1B, ZC3H7A, ZC3HC1, ZDHHC15, ZDHHC22, ZDHHC23, ZDHHC4, ZDHHC8, ZFHX4, ZFP1, ZFP30, ZFP69B, ZFR2, ZFTA, ZFYVE28, ZHX2, ZIC5, ZKSCAN2, ZMYM4, ZNF14, ZNF202, ZNF22, ZNF223, ZNF229, ZNF233, ZNF250, ZNF280B, ZNF280D, ZNF283, ZNF287, ZNF324B, ZNF385D, ZNF391, ZNF414, ZNF418, ZNF420, ZNF438, ZNF48, ZNF486, ZNF496, ZNF503, ZNF526, ZNF534, ZNF536, ZNF540, ZNF563, ZNF566, ZNF571, ZNF581, ZNF583, ZNF584, ZNF607, ZNF608, ZNF620, ZNF622, ZNF639, ZNF696, ZNF703, ZNF709, ZNF71, ZNF717, ZNF74, ZNF740, ZNF749, ZNF76, ZNF771, ZNF775, ZNF837, ZNF853, ZNHIT6, ZNRD2, ZNRF3, ZP1, ZPLD1, ZSCAN5B, ZSWIM1, ZSWIM3, ZZZ3

Column: pone.0274555.s007.docx-0-Gene; pone.0274555.s008.docx-0-Gene
Caption: Submitted filename: Response to Reviewers.docx  Click here for additional data file
Genes (10): ALK, CDKN1B, FGFR2, HIF1A, JAK2, KRAS, MAP2K1, PIK3R1, PTEN, TP53
